Paper: PMC12514055
Gene lists read by software from the paper's tables and supplementary files (Rummagene). Names were converted to human gene symbols, whatever the organism studied; row order is not kept.

Column: 41467_2025_64037_MOESM3_ESM.pdf-1-FLOT1
Genes (5): CD63, CD81, CD9, FLOT2, TSG101
